Gene lists read by software from the paper's tables and supplementary files (Rummagene). Names were converted to human gene symbols, whatever the organism studied; row order is not kept.

Genes (15): ACTB, B2M, GAPDH, GUSB, HMBS, HPRT1, IPO8, PGK1, POLR2A, PPIA, RPLP0, TBP, TFRC, UBC, YWHAZ
Column: v1.xml-Table_1-Abbreviation

Paper: PMC3413313
